Paper: PMC3761935
Source: Rummagene, which extracts columns of genes from supplementary tables. Genes are given as human symbols even where the study used another organism, and not in the table's order.

Column: v1.xml-Table_1-Protein; v1.xml-Table_2-Protein; v1.xml-Table_4-Gene
Genes (9): NSMAF, WDFY4, NBEAL1, NBEAL2, NBEA, LRBA, LYST, WDR81, WDFY3

Column: v1.xml-Table_3-Gene
Genes (12): MAB21L1, WDR81, LRRC18, NBEAL1, NBEAL2, WDFY3, NSMAF, LYST, NBEA, LRBA, WDFY4, MAB21L2
